Gene lists read by software from the paper's tables and supplementary files (Rummagene). Names were converted to human gene symbols, whatever the organism studied; row order is not kept.

Genes (949): SGK1, SP110, NFATC2, VWA3A, PAPOLA, PACSIN3, NRXN2, TAOK1, PHYKPL, STAP2, PTGR1, EIF2AK4, PRSS56, EBF4, SLC7A1, STAB1, SLC41A3, ASIC2, F9, PCDHB6, CCDC102A, RELT, PREP, PTGDR, GPR78, PHF2, SPEG, PXDNL, SRPK2, PLAT, EIPR1, ATP2B2, TCEA1, NFAM1, CUX1, NEURL3, PALM2AKAP2, CD247, GTF3C1, SRCIN1, KCNQ2, KCNN3, ROBO1, ZNF878, PEAR1, TAB2, CHAF1A, MGAT1, GPR61, NKX6-3, CSRNP2, HSPA12B, TMEM171, RND2, ARPC1B, AP3D1, CDC42BPB, SQOR, TM2D3, AHRR, KIF12, PDXDC1, OSBPL5, JAZF1, FOXO3, MYO15A, CRYBG2, NALF1, MAGI2, SMIM17, POFUT2, BAHCC1, CACNA1D, COXFA4L2, CAPN13, FLOT2, KIRREL3, GALNT17, FAM161B, EFCAB6, PITPNM1, ATP5MF, EFCAB5, IRX2, ZNF232, LIPG, USP8, SMOC1, NUP155, ALDH3B1, PWWP2B, SLC9A9, ARAP3, GABRG3, PSD2, PTPRN2, TSPEAR, ADGRB3, PRRX2, SH3PXD2B, MUC6, DENND1A, GPR20, OGG1, LTO1, TNNI3, BAIAP2, ASB18, SNURF, SNTG1, LZTS1, EVX1, ZBTB7A, CACNA1C, TAF3, HNF1A, RBM20, ARHGAP36, GRIN1, PRDM16, RCOR1, QRSL1, MEST, DAGLA, GRAMD4, TSKU, TRIM2, EPB41L4A, ADAM30, TEAD4, MKRN3, PLA2G6, SLC12A9, LRP1, EYS, JPH3, ST8SIA3, ESPN, LIMS2, SNX29, LMTK1, CHST13, TET3, SLC45A4, HIVEP3, B4GALNT4, ZBTB42, MYRIP, EEF2, TKFC, CCNF, CRTAC1, GRB10, ALG9, ROR2, CDH8, CROCC, CYB5D2, MTCL2, TTLL10, ACAP3, BIK, GFRA2, TBL1XR1, ZFPM1, TESMIN, H1-7, SACK1G, INF2, TMEM44, GPATCH3, ECE2, EMILIN1, TMEM121, FUT7, RRBP1, NISCH, ABCA7, ADAMTS2, PCDHA6, SUN1, COL24A1, FKBP10, QPRT, NOS1, COL22A1, ANKH, PIWIL1, PITPNM2, AUTS2, NPAS3, SCHIP1, SLC45A1, RNF207, LRRC27, LY6K, NPHP3, NCOR2, KRTAP1-1, SSTR4, GUCY1A2, LY6H, TTC7B, B3GNT2, TNS1, LINGO2, SORBS2, GABRA5, EPPK1, ZNF331, XXYLT1, PARP4, RBBP8NL, IL17RA, GET4, SLC30A4, GLIPR2, BEND3, YTHDF2, MUC2, DOK7, SUMO3, AKT1S1, BEGAIN, PTPRS, COL16A1, DSCAM, KIF22, NXN, GP1BB, WDR90, IL12RB2, PAX1, KPNA5, PMVK, ENTPD5, PDGFA, ERBB3, EIF3D, SPMAP2L, CDH15, F10, PLCH2, OTOP1, CREB5, PPP1R12C, ETS1, NEDD9, NUP62, SELENOM, HSPB6, ALPK2, C6orf52, LYSMD2, FGF21, FGFR3, ECE1, DAZAP2, RPS6KA3, C1QTNF12, AHNAK, C3, PUSL1, CSK, FNDC3B, RASL10B, GPR31, TCEA2, CAMTA1, FLNA, ZBTB39, FYN, SNAI1, PIEZO1, NBPF8, ZNF469, TPCN1, BMP7, CRX, CCNP, CEP85L, HRAS, GCN1, HSPG2, CNTNAP3, LHX1, RAD54B, FBN3, IGSF9B, KLHL35, USP29, SNX19, ATR, PTH1R, ANKLE1, GDPD5, AKT2, OTOG, SCUBE1, GPR32, PIGH, SOX18, TEAD3, ARHGDIA, SBSPON, SLCO3A1, DUS1L, PGLYRP2, ALDH4A1, ZNF787, POLN, SOWAHA, NAV1, HAL, SNRPG, PRR5, SIAH3, GFRA1, ANK1, LSM14B, ANKFY1, AGGF1, ING4, PRODH2, PANK4, PCDHA13, PCDH19, PCDHA4, ZFYVE28, IQSEC1, PRR22, CREB3L3, POLE, INAVA, PBLD, CERS1, HDAC4, PRMT2IP, EYA2, OPCML, PTGES, GRAMD1A, KIAA1217, NCLN, ST3GAL1, ARHGEF16, BMPR1A, BCKDHB, PITX1, TRAF2, PLEKHG1, MACROD1, PHC2, GREM2, FBXO31, MSRB3, RGSL1, RUNX1, DAZAP1, KCNT1, CRHR1, TNS2, ITGAX, DRGX, SYT17, ATOSA, KNDC1, NDST2, SLC4A1AP, SPTAN1, NAXD, FRRS1, CANT1, SLC25A29, CFAP221, GSE1, LIME1, ABTB3, MAP2K2, CD163L1, SHB, TLX1, GATD3, SCMH1, HOXD4, POU2F3, BTNL9, DUSP8, BCL11A, NEK6, TULP1, PEDS1, PGLYRP1, ALG12, NPY4R, PNOC, MOB4, CTNNBIP1, LIMK2, SNX9, UNC5A, MSH6, CCDC42, IGDCC3, TRPM1, MARK4, ACAN, SASH1, GADD45GIP1, GRAP2, BIRC7, COL23A1, SART3, GTF2A2, NOL4L, PAX5, SYN3, VAV2, RYR2, FAM107B, ANO1, BABAM2, ESPNL, CPEB1, NUP85, LCK, INPP5A, INHBC, RNF10, SORCS1, AP4M1, KCNG1, LRPAP1, SATB2, NKAIN4, RFTN1, TCF7, SMPD4, ADAMTSL5, PARD6G, AGAP3, WASF2, KIF13B, LCN1, WDR97, MED24, EFNA2, FSTL4, CCND2, AKAP13, ABCG4, EIF4G3, EPB41L5, CFD, KLHL26, PROP1, B3GNT9, FAM178B, AKR7L, APLNR, SORBS1, FGFRL1, KCNMA1, FNBP4, SNX2, TMEM131L, C1QTNF8, CLVS1, IL17B, KRT18, REXO1, KCNQ1, PIP5K1B, MAG, GALNT6, E4F1, GDF7, PNPLA7, LTBP2, ATP9B, CDH23, COG1, ATP11A, HELZ2, POU6F2, ANKRD30B, NTM, TGFBI, ATP6V1B1, GP1BA, AKT1, CELSR1, LSP1, ZFP90, TMEM62, DNAH9, PYCARD, DIPK1B, PRKDC, HDGF, COL9A3, UBR4, SLC16A8, LRP5, DBH, GNAS, CACNA1H, TRA2A, MTA1, COX19, RASGEF1C, LRRC8A, NINJ1, SLC2A7, ABI3, PSMB7, ANKS1A, VAV3, AJM1, FAM171A1, ALOX12, NLGN2, RXRA, HOMER2, OAS2, LRP1B, PRX, AQP7, TOM1, TRABD, AURKAIP1, CSN1S1, AMZ1, USP6, TMEM132B, ELFN1, CACNA2D1, SPOCK2, PADI2, ABCC3, PCGF3, CELF5, PLXNB2, SEC23B, FIBCD1, CST6, DVL3, FAM53A, SCN4A, ZNF536, SLC2A5, MEGF6, CTSG, MDGA1, COL4A2, TUB, PDE9A, MRGPRF, MDH1, UBALD1, FBXL16, DOK6, SLC1A4, WNT5B, SNN, CCNQ, KLHL29, NLGN1, BRI3, NPAS2, RGS20, MYH11, KCNH2, GCNA, CACNG4, CAPN2, GLI2, WIZ, TUBA3D, SDCCAG8, SOX7, SCRIB, RFX8, FOXP2, MAFK, GJA3, SLC52A1, SHC2, HTRA3, PDCD6, GRM4, RAD52, CCDC60, DRAXIN, ADAT3, PACRG, PLEKHG5, BTBD2, NSMCE4A, SLC34A2, RNF180, ADAM11, VWF, KIAA0319, HR, MATN2, LMF1, HOXD9, SLC6A3, SYTL1, RHOBTB2, MYT1L, TMTC1, RBFOX1, ADGRG1, HTR3D, INTS8, STRA6, GALNT9, ABR, ANK2, CARHSP1, ZMIZ1, RBMXL2, CA5A, CACNA1B, KLHL36, DPH1, CHRNB1, ARMC9, ITGA2B, NOL4, PRKRA, CDYL, TF, GLIS3, PSMB3, MORN1, EBP, RPL8, ZBTB46, MYO3A, ARRDC5, GNG7, LARP6, PDE6A, SMAD6, SEC14L2, SREBF1, ADAMTS17, USP20, ZNF521, KCNMB2, CDH4, ASS1, DMTN, NUP98, FDXR, FOXP4, CHAD, ADGRD1, SLX9, SDK1, CDH24, LTBP4, GABRB3, PLLP, C14orf180, GINS4, ZBTB38, AGRN, HCN2, TRAF4, SMOC2, AOPEP, KRTCAP3, COL5A2, MBD6, NUTM2G, ENAH, ONECUT3, MPO, ROGDI, AIRE, PCDHGC5, GRWD1, LHX6, YJEFN3, HSPB7, SLC34A3, CASZ1, KIF1A, RNF126, SHANK1, KIF17, RGPD4, SMIM12, RAB8A, MEF2C, ARHGEF10L, KCNN1, SPRED2, SGCZ, RPTOR, VASH2, MAD1L1, HIP1, FANK1, NFE2L3, ZCCHC17, SPPL2B, COQ4, ACTR3C, POPDC1, RFWD3, TOLLIP, DPF3, CHD2, NPHP4, C1QL3, TAF4, MROH5, TYW1, MROH1, DOK5, ENPP7, MAP2K3, PPP2R2C, PLD4, GPR25, ANXA4, EEF1A2, CERT1, KLF11, CDKN2A, CACNG3, PCDHA7, MAPK15, KCNA5, RRAD, CUX2, HPCAL1, ZNF516, TJP3, MUC4, PRSS22, RBFOX3, TP73, CHRNA4, CERK, TMPRSS15, SCNN1D, BRSK2, SLC2A6, LARP4B, MFHAS1, TNK1, MTHFR, PARVB, CCAR2, NTAN1, DIP2C, NUP58, PHLDB3, PSCA, TMEM108, MGAM, RYR1, TSHZ1, ZNHIT1, DOCK9, CSNK1D, CEBPA, SCRT1, PXDN, ESR1, ARHGDIG, IPO5, MISP, FCRL5, PBX4, PDCD1, FURIN, SPATC1, DPP6, CACNA2D4, PLXDC2, GPC1, KDM4C, EMID1, STUM, TIMP2, ASIC4, BHLHA9, ENTPD8, COBL, TUBGCP2, SLITRK5, IRS1, AKR1B15, PEG3, S100A9, PGBD5, CCDC9B, TBX15, CDH22, GATA6, MZT2B, SLIT3, ZNRF3, ESYT2, PYCR1, RALGDS, KCNQ3, PLCE1, CHRM5, LHX3, SNPH, RGS3, EPB41L4B, KRTAP5-10, ZFP42, NR2E1, MED25, FYB1, DNAAF5, TRAF7, GRM6, ZCWPW2, FAM131C, SCD5, CDC34, SACK1A, ASPG, METRNL, URAD, C1QTNF3, SLC51A, RRAS2, IGSF6, ANKRD30BL, ORAI2, PTCHD3, ASAP1, MLLT10, SAPCD2, EML6, FGF17, IGF1R, CSNK1G2, BRDT, MYO1D, ZBTB47, SH3RF3, CLEC11A, CFAP77, ABCC6, AHNAK2, RP1, RNF223, INTS7, ADARB2, GPC5, CCDC63, DLGAP2, SORCS2, KDM2B, BPNT2, MNMIP1, CIZ1, CLN6, MEIOC, SHANK2, KRT17, MYO7A, LDB2, PCDHA11, ZCCHC14, DACT3, UNC5B, MED13, HSF1, GFPT2, JCAD, NTSR1, SLC12A7, GARIN2, SREK1IP1, KCNG4, TRMT2A, ATP4A, INTS1, POLR1A, MLST8, SLC22A11, ZFP82, GRK5, MAML1, ARHGAP42, TPO, SCN5A, FRG1, TPSG1, LAMA5, MMP17, NFATC1, ATP8B3, CHLSN, FBXO25, PAX7, ABCB8, TNS3, DOK3, SLC6A19, SCAF1, MFSD6L, PXMP4, ABHD14B, SSU72, ZDHHC14, LMOD1, PRKCD, CIBAR2, CBFA2T3, FGF18, CELSR2, KCNAB2, PRKAG3, HLF, TNKS2, FAAP20, LEP, DMAC2L, JSRP1, FAT2, GAD2, KCNN4, NLGN4Y, DAB2IP, CD7, FAM13B, TCF7L2, CFAP92, RUNX3, ANO4, NBEAL2, CRACDL, VAX2, PTPN5
Column: pone.0182638.s009.xlsx-Table_S2A_-_Pair_1-Gene_name
Caption: **S3 Table**  Individual RRBS outlier sites for each twin pair.(XLSX)  Click here for additional data file

Genes (897): ABI3, EN1, PCYT2, ADAMTSL4, SDK1, DAB2IP, ABHD8, FLCN, SVOP, IFNL4, SHANK1, PDE2A, CALB2, DBN1, CELSR2, SLC38A10, SOX14, DGKG, LARGE2, CATSPERQ, HAS3, ABR, GTPBP3, PSPH, CARS1, KRT72, HCN2, GDF1, RD3, SLC25A43, C1orf159, CERS3, LDLR, GALNT9, TNIK, AGPAT2, NCOR2, CUX1, ZMYM1, ELAVL3, CIMIP2B, ZNF354C, PITX1, ASAP1, KIAA1210, BRSK2, MTCL1, NHERF1, EPS8L2, FOXJ1, RPL3, KLF13, SERINC5, TMEM132B, DDX46, TRABD2B, FFAR4, PRTN3, LRRC43, ZNF536, AGAP1, CSNK1D, ITGA8, TIMP4, EIF2AK1, CDCA7L, TDRD9, ELL3, RBM20, PLCG2, NCAM1, SMURF2, PCDHB3, MAD1L1, ZMIZ1, NOXA1, ZBTB7A, ZFP36, PRAF2, NOX4, LRP5, SLC1A1, IFFO2, MYO9B, PRRX2, SRRM2, SGSH, RASA3, OSBPL5, ABLIM2, CAMTA2, RNF166, SMYD3, GALNS, EVI5L, BSG, MYO10, ATOH8, SLC66A1, ZBTB7B, MED24, FAM20A, MRGPRE, CDK5, MEGF11, GCSAML, PIWIL2, DVL3, TPTE2, ALPK2, CDH4, SUSD6, ERICH1, PTPRT, CASZ1, LTF, PVALEF, RBPJL, FAM171A1, FLNA, FNDC11, MCF2L, NR5A2, RBM14, GRIN1, CMIP, LGALS1, BCL11A, FAM53A, AHRR, ADAM33, ZNF609, GALNT14, NSG1, PRKCG, BCL11B, ZXDB, PTPN1, RGS11, CELSR3, ANKRD44, PITPNC1, DEXI, ESR2, DPP6, CMTM7, SDK2, CAMTA1, GRIN2A, KCNQ2, PTCHD3, MTA1, ACSF3, LATS2, BCR, ZCCHC24, PLCH2, LRRC20, ATP8B3, VAV2, NPM2, BRD3, SHISAL1, STX2, FBXL18, HSPBAP1, PLXNB1, WNT3, TSPAN6, BTBD2, MAP7D1, ARHGAP36, PCDHGC5, JPH3, ENPP7, SRP19, ARHGAP8, ARHGEF16, TPPP, CASKIN1, R3HDM4, RUSC2, CEP55, TUBA1C, SAP25, NEFH, DROSHA, TRIM35, NADK, ARHGDIA, NCR1, NPAS3, LRRIQ1, ANKRD9, GAK, PHOX2A, CACNA1B, OSCP1, ATAD3C, ANPEP, WWP2, DNAAF3, ALPL, MMP23B, KCNG4, TFE3, RHOB, PCYOX1L, ZBTB16, HOXA5, CACNA1A, ABLIM3, ATP10A, SUN1, FGF17, SHANK2, TCERG1L, SUSD4, WHRN, IL4I1, ZNF804A, SREBF1, CFAP184, TJP3, GAS7, ARHGEF10L, RUNX1, TTYH2, TMEM184A, BRI3, S100P, APBB1, RGPD4, ENTPD8, STUB1, DMRTB1, SDC4, CALR, RASGEF1C, GPR20, AHCY, SUGCT, CTIF, PCDHGB6, EPHA8, PM20D2, PPP1R1B, NUB1, RNF207, CARD14, FAM53B, PRKCD, PITX3, B4GALNT4, SSU72, NT5E, STK10, MYORG, AGRN, DOK1, ESRRG, CCDC166, KCNT1, SNCG, PITPNM3, HIVEP3, BHLHE22, BHLHA9, RCAN1, ECE2, RBFOX1, ABCA1, TULP2, GSE1, TMEM132C, CPLX1, TRAPPC9, FAM43A, CACNA1H, EPHB1, CIB4, SPSB1, DHODH, PLD4, HIPK2, IQCK, SECTM1, RHBDF1, PGS1, AKAP9, PRKCZ, HPDL, KCNK3, EPS8L1, CLYBL, PARD3, ZNF717, SCUBE1, NUAK1, DUSP2, HOXB6, NFATC1, GREM1, GABRB3, LHPP, PALM2AKAP2, CHADL, GLYCTK, CPNE5, TPM2, ZNF114, EXOC3L4, SPSB3, COL20A1, ASIC2, VWA1, PARD6G, FANCD2OS, SOX18, LAMC2, FBLN2, SNRPN, USP10, ABCC1, WNT7B, PKD1L1, DPH7, PCSK6, LAMA3, PIWIL1, PITX2, ZAR1, VSTM2L, UCN2, CHRNB2, BRD1, NBL1, SSC5D, IPO8, FUS, CADM2, PABPN1, PLEKHO1, SARM1, INSL3, NECTIN1, ZNF827, PTPRN2, KIAA1549L, PLPP2, ASPNAT, THBS3, ACAD10, BTBD9, YWHAE, CBFA2T3, KCNH3, ZYG11A, GRAMD4, PKP3, ITPR3, NRBF2, KLHDC7B, SDR16C5, SLC9A3, CNST, LIPE, SLC6A9, RASSF2, SACK1H, KCTD5, TNS3, KIF19, NLRP4, TDRD6, ATP11A, TENM4, RBMXL2, COL24A1, SEMA4D, TOP1MT, PANX2, JAKMIP3, CARNS1, ANXA10, OTX1, PTPRS, EPHA2, MAMSTR, VGLL1, SLC6A18, CEP41, BCKDHA, PAQR4, MADCAM1, NUP85, VAV3, TSHZ2, RNF40, MAP2K2, PPIL2, MFHAS1, ACAP1, ZBTB46, MRPL54, RAB11FIP4, FITM1, BIN1, WDR97, FLI1, SLAMF1, PRKD2, CDX2, RNF222, TBC1D16, ADARB2, RBP4, MSI2, UTF1, FBRSL1, PLIN4, KIAA1671, CFAP77, FGF12, SOX8, MAML1, ACTL6B, SHB, UGGT1, TMEM266, VPS25, MOB2, CHRNB4, NIBAN2, CRACDL, AP2A2, FAAP20, RFXAP, MEAK7, AKAP12, NPAS1, INSR, ZC3H12D, PCSK9, GSX1, BTBD16, PNKD, TNFAIP8, ZNF469, SPTBN5, ATP13A1, ASS1, CFAP46, EMILIN1, BLK, TRPM3, GNAS, LYSMD4, MAN1C1, VIT, EMILIN3, RTN4R, COL5A1, GRIN2D, CRYL1, CELSR1, EVL, CAMSAP3, PTPRC, TSHR, MAPK4, MARF1, HDAC5, CYP27C1, CDK2AP2, SBF1, GUCY2D, EEPD1, TBC1D2B, TAFA5, RIPOR1, COL4A2, MCOLN1, COL27A1, PGBD5, RAB27B, UTY, PDE4C, CNGB1, NDN, HIVEP2, STIP1, PRMT8, PRDM6, TRA2A, KDM4B, TRIM29, TTC34, GNA11, PKN3, SNTG2, MYO15A, NLRP8, SDCBP2, OPCML, DIRAS2, GNA14, AKT1, PTK6, SRL, DGCR2, USP54, INPP5A, SPATA21, FAM174C, GALNT2, NKAIN4, MLLT1, CD81, ZFPM1, IQANK1, ALDH3B1, IRX5, TTC28, SPEG, SLC35F3, ABTB3, PNPLA6, SLC52A1, DGKQ, TMEM121, IGF2BP3, PMEPA1, TACC2, KCP, SERPINC1, SLC25A25, KIFC3, PLCXD2, SPECC1L, PKNOX2, PHAF1, RIT2, LTBP3, TNRC18, CPT1A, TNFAIP2, SEC14L1, ARSD, WDR37, SLC6A19, FAM20C, TBC1D22A, EEIG1, SUN2, NOC2L, CCNI2, MARCKS, IGF1R, UNC79, ANK1, RAI1, BRSK1, ZZEF1, BRAT1, FOXK1, REEP6, PTBP1, LMF1, DSCAM, COMP, TMPRSS9, MYH7B, PCDHB6, TNFRSF12A, STK32C, FARP1, NDST1, GLT1D1, DDX10, WIPI2, PRKAR1B, SKI, AKIRIN2, CELF5, FBXW7, PLEKHB1, TMPRSS3, CERK, TRIM7, SCHIP1, MAP1A, SPDYC, MAST3, ZNF747, SCYL1, ZFP3, PPP1R26, MBTPS1, AGMAT, GPR3, CABLES2, ZFYVE28, GRIN3B, RB1, EGLN2, ZNF207, TLE5, KCNB1, RBBP8NL, PNPT1, RBFOX3, ABCG1, TTC7B, GAREM2, AMD1, TERT, FRMD1, SPMAP2L, LINGO2, ASB13, RAPGEF1, LOC728392, PIP5K1C, PLEC, TBC1D14, KCNJ5, GSDMD, PDZD4, SLC26A9, KANK4, PRDM15, RSPH6A, ANKS1B, WNT4, SRGAP3, SPTLC1, PLXNB2, LONP1, MLC1, KBTBD11, SRC, SMAD9, WDR70, IL20RA, PIANP, ABHD15, PAX8, MYO15B, P2RX1, CLASP2, MROH5, ADGRA2, SPATC1L, GPR78, SMOC2, WDR47, SGSM3, ZNF512B, PAPLN, SHISA8, PNPLA7, PRSS33, MMP21, AHNAK, UPF1, SCP2, PRR18, TTYH1, DDO, MBD3, KRTCAP3, AGPAT3, MYO1E, KLF16, RBM38, GPR6, ANO7, TSPEAR, WNT9A, ADAP1, HIC2, PCDHGA9, KREMEN2, GNB1L, TSPO, LYPD6B, ANO8, IRF7, RPTOR, SLC6A5, IGDCC3, BAIAP2, GCGR, DAGLA, LRRC24, PCDHGB1, MOCS1, EBNA1BP2, GLI3, ARPC1B, PRKACA, PRSS27, C1QTNF8, UNC93B1, DOC2B, KCNIP3, PLEKHG6, EML2, CTBP2, PLEKHA6, CARHSP1, TP73, JPH4, N4BP1, NEK6, LRPAP1, MACROD1, NCOA2, ME1, GPT2, PIEZO1, TGFB1, SEMA6B, MST1, ATP2B2, MAN2B1, MST1R, HDAC4, PLXDC2, ST6GALNAC1, AP5B1, ASPSCR1, JAG2, OSCAR, AJM1, NGLY1, AURKAIP1, ALOX12B, RXRA, MCF2L2, COLEC11, GRM1, GLI2, POU2AF1, TRDN, NTF4, ADAMTSL2, STK24, PCDHA11, TBPL2, ELFN2, ADAMTS2, SLC6A3, RRBP1, MDM2, STAG3, SLC43A2, BCKDHB, RUFY4, PRSS57, PLEKHG5, DLGAP4, SLC2A6, ZNF541, AJAP1, GRIK4, CPT1B, KIF5C, TPD52L2, ZBTB37, PPAN, VMO1, FBXL8, TNK2, CORIN, GRM4, ALPK3, KIF2B, LGALS3BP, ABCA7, SALL4, RTP2, ADCY5, DNAH2, TEX29, DNAH17, TNFRSF1A, TRIP4, DLGAP2, ZSWIM9, NOVA1, PTGS1, RAD51B, CCDC177, DOK7, MIGA2, HSPG2, IL22RA1, CACNA1G, TIMM13, EIF4E2, BCL7A, ESPNL, LCNL1, GRK4, MUC1, PRKAG2, FUT4, TNNT3, GRB10, DES, COL13A1, KDM2B, SLC9D1, RALGDS, PAX6, UBASH3A, MKNK2, ZBTB40, SNX29, PRSS36, FEZ1, PAX7, UCN, MEGF6, SLC12A3, APC2, GTF2A2, SORCS2, TLE3, CNTN2, CEND1, FAM161B, NTM, RNF2, ATP11B, CCKBR, TMEM151B, MAEA, KIRREL3, LRRC4B, CATSPER1, NSUN4, PAX2, DLEC1, KCNH1, ACOX2, PCBP3, PRSS56, CRTC1, NHLH1, SLC38A3, ZBTB38, RIN3, ZKSCAN7, AGAP3, ZNF284, MRM3, TENM3, TMC6, PRKG1, KCNQ1, C5AR2, LMTK3, ULK2, DGKI, ACO2, DIP2C, SLC2A7, SCART1, PACSIN2, DIP2A, CILP2, TRIM17, SLC12A7, PLAC9, ASPG, TRPV6, RTN4RL1, SBNO2, PTPRE, INTS1, VIPR2, FRMPD4, XXYLT1, MXD3, NR1D1, SLC7A10, PALM, ALDH3A2, KCNA5, LAMA5, BTBD3, STEAP3, SP6, XAB2
Column: pone.0182638.s009.xlsx-Table_S2B_-_Pair_2-Gene_name
Caption: **S3 Table**  Individual RRBS outlier sites for each twin pair.(XLSX)  Click here for additional data file

Genes (656): PPIL2, DLG3, GABBR2, SACK1H, STARD8, LMOD1, PC, ATP13A1, RIPOR1, DOCK1, ELL3, SUMO3, CHLSN, GGA2, GIMAP8, NQO2, COL22A1, FAM3A, DPH7, COL20A1, EPHB2, HIC2, NTNG2, VWA1, ADAMTS2, POLN, RGN, NISCH, ZNF414, GAS7, SPDYA, DLGAP2, PSMB2, MTRR, GRAMD4, AP2A2, PDLIM4, PCDHA11, ARID5B, NOL4L, SLCO3A1, MICALL1, SNED1, BEAN1, SLC41A3, ANGPTL6, CPLX1, NEURL1B, RBM38, PLCH2, RAP1GAP2, FAM171A2, GPC4, TNFAIP8, ADGRG1, ADGRD1, KNDC1, CYTH2, NOC2L, FADS6, MPP1, ALPL, ST8SIA3, MYO18A, GRM4, MFSD2A, PANX2, CCNQ, LY6H, HDAC9, SDK2, CNST, GATA5, RXRA, CRACDL, CARD9, ZNF280C, TEN1, TCP11L1, HSPA12B, STUB1, FRMD1, ZBTB47, UBR1, MT2A, RARB, ARHGAP6, PLEKHA7, PRKAR1B, OCA2, GREB1, ADAMTSL4, ADCY3, HNF1A, FRMD4A, HSF4, KCP, NIN, NDUFS7, CD248, CTPS1, GABRA5, IL1RAPL1, NECTIN2, CAB39, IL2RB, LAIR1, NRDE2, ANKRD33, OLFM1, SCYL2, LETM1, FEZF1, MBTPS2, ACAN, NFIX, SFT2D1, PIGG, WDR4, MAML3, TTPAL, SSTR5, NRBP1, MCOLN1, HIC1, NKAIN4, DNAJC6, AGPAT3, GLI2, CIMIP2C, TNR, RPS6KA2, ADRA1D, RBFOX3, COL25A1, SKI, PAX2, CDH22, MMP17, KIRREL2, TEX26, PIEZO1, SNTB2, C1QTNF12, CALB2, ZHX2, HYAL2, TEAD3, KLHL15, STK32C, MAP2K1, DIP2C, SNRNP40, BPIFB3, DACH2, RELT, TTC39C, OGFOD2, GPR4, EPHB4, CD38, DCHS2, TMED8, MGRN1, SLC2A9, FLI1, SLC25A29, ERG, TMEM128, MEDAG, KCNN3, SMARCA1, OGFR, EFCAB6, KLHL34, VBP1, ABCA7, GPR50, SAMD4A, ZSWIM4, VIPR2, UHRF1, CCDC177, ZMIZ1, SLC2A5, SYT12, CLCN1, OVOL1, TMEM121B, ARHGEF17, VAV2, IRF7, LAMB2, FLT4, APOBR, SLC38A10, B4GALNT3, DOCK9, B4GALT5, JAM3, OBP2A, SDC1, MMEL1, ADM5, PCDHA3, RRAGD, RAB36, JADE1, ZBTB48, PRR23B, PTPN12, IFFO2, ACSS1, PKD1L2, CELSR1, UNC79, CDON, PCDHGC5, MAD1L1, AP5B1, PAQR5, TOM1L2, MOB3A, SLC26A1, SSBP3, GRIN2D, CERK, ZCCHC12, RRBP1, SHISA7, GLUD2, INPP5A, EFNA2, PRTN3, GAREM2, MUC6, EXD3, FBLIM1, MMP21, SLITRK5, GRIN1, PKD1L1, SNX29, C8G, FKBP10, FGR, PLEKHF1, TIGD5, TRMT10A, JAG2, GARIN5A, SYTL1, NOS3, IL20RB, MID2, MAP1LC3A, DSCAML1, BRSK1, ZFR2, GALNT8, SCART1, MRGPRE, NDUFA10, TEKT2, CEP164, FBXO10, MACROH2A1, TMEM190, HTRA3, LASP1, RASAL1, F2RL1, SLFN13, COL17A1, PACSIN1, PITX2, LCE3A, MTHFR, COL27A1, SEZ6, MX1, SCRIB, GSN, CC2D1B, SYNDIG1L, VMO1, WDR13, CRYL1, SLX9, GRWD1, LRRC20, HIP1, SHANK2, IP6K3, FUT1, TMSB15A, ARF1, GNAS, DAPK3, IRX5, RPS6KA1, KIF4A, KRTAP5-5, LRP5, SLC4A11, MTNR1B, USP6NL, SIGLEC10, PABPC3, KIAA1671, BEX2, GAS6, MYO18B, TLL2, IFITM1, ABI3, EVX2, TMC8, GATA2, CRLF1, SLC9D1, KCNT1, ASIC2, ST8SIA5, POLR2F, CHD7, ZNF275, ABRAXAS1, RIMS1, SPI1, SLIT3, PPL, SBNO2, DEF8, MCRIP2, NTF3, BCOR, SLC16A12, CFAP45, PCDHA1, PCDHA9, SRC, SLC25A24, PTCHD1, RUNX3, PNMA3, DPEP3, WNT7B, NADSYN1, SORCS2, LZTS1, LRRC24, NINL, GMPR, TP73, RCAN3, PLCB2, PBX1, TEAD4, NTAN1, KDM4C, RBFOX1, MDGA1, NR2F1, ZNF469, SLC43A2, EBF3, TSHZ3, RTEL1, DLC1, NKAP, TSNARE1, PGK1, RREB1, NCOR2, CACNA1H, PLAC8, BUB1B, CACNG2, MLLT1, NEFH, TUBA1C, MYO7A, MEF2D, HAS3, GPR157, SPIN2B, AMN, PLEKHA4, PLEKHH3, WWOX, TTC28, NOD1, CSMD2, DCAF4L1, LIF, KCNA3, TBC1D22A, PITPNC1, GFRA2, CACNB4, MEST, NHERF1, TMEM132B, RGMA, ONECUT1, ARMH4, TMEM201, GET1, RTL5, FAAH, MAPRE3, ARRDC2, BAHCC1, MEGF6, PADI4, JAKMIP3, PSMG2, PLXNA3, P2RX1, RRAD, CES2, MRM2, ZNF735, TTYH1, CLDN14, KLHDC4, CTBP1, LCP2, OPHN1, ROBO3, KLK15, GPC3, CIMAP2, HPRT1, PER1, DDO, NR4A2, QPCTL, FLT1, EIPR1, EGFR, ZNF703, CFAP77, SLC12A7, PLA2G4D, ABLIM2, TRERF1, ZIC4, CORO1C, ZFPM1, CCND3, FAM50B, SPIN3, JADE3, SUN2, MTCL2, BAX, TRPM4, PPP2R2C, SLC27A3, PNPLA6, PPP6R2, CUL1, ITGA11, EFR3B, SIAH3, NLRC4, AKT2, HES4, MAMDC4, SPIRE2, GALNT2, RXFP3, ARHGEF3, IL4R, FIBCD1, ZNF541, EGFL7, ANO1, DHX9, RCOR2, DDX39A, WIZ, ZNF423, DDRGK1, SLIT1, PRKN, MUC4, SH3BP2, RPS6KA3, INPP5D, SHOX2, PCDHGA1, SLC9A3, EPHA10, TSKU, RPGR, ADPRHL1, MYT1, PTPRN2, PLXNB3, HR, ACTL8, SSR4, TRAPPC6A, PDZRN3, FBRSL1, PM20D1, CARS2, C19orf25, PRICKLE3, EEF1A2, COL5A1, NRP1, ADCY1, NRK, RAB11FIP4, MTMR1, PDE6B, ELMO1, SLC75A1, SNAI3, KCNIP1, PSMD14, GNG7, HDAC4, PSG7, THOC2, INTS13, ABLIM1, MS4A7, BMP7, ZNF512B, EXOC6, BEX4, PRKAG2, VPS53, PEG10, DYSF, RPTOR, SMAD9, OBSCN, CBFA2T3, AFAP1, NXN, PALM, ARR3, MEIS1, TH, CTIF, DCP1A, SNAP47, PAOX, PTGR3, PAK4, PRSS3, GLB1L2, MED16, CTNNA2, SPMIP6, CMTM7, PLP2, GRIK4, CDH23, DEAF1, OSBPL2, MAP3K7CL, ATP11B, LIPG, ITPR1, AKT3, SYNM, LCMT1, RIN3, ACAP3, ZGPAT, GSTK1, TRNP1, KBTBD13, CCNB1IP1, RPH3AL, HGD, NOS2, NOTCH1, STK10, SFRP1, FRMD8, ARAF, ABR, ZNF831, CRMP1, MUC5B, NOD2, NXT2, FGF13, MYO3B, VAC14, SPHKAP, NOVA2, MRPL23, SLC6A18, NUDT5, ANKRD30BL, ZCCHC14, KCNQ1, WNK2, ARAP1, GP1BA, CMIP, CACNA1I, CASKIN2, PTCHD3, SLC15A4, RASA3, RNF223, ZNF185, ZC3H7B, SLC25A48, FAM53B, BDH1, MYO19, ADARB1, BRDT, MCF2L, CLDN7, BCL9L, ARVCF, PARM1, LINGO3, FLNA, TIMP2, MUC2, SLC45A4, KLHDC9, SRL, MYOZ1, RASGRF1, SHANK1, SACK1A, VPS35L, GRIN2C, RAP2C, SLC25A32, VCF2, BICRA, TAF3, HS6ST2, GAN, PCDHB5, AGRN, SLC8A2, KLF8, CNKSR1, EMD, PHYHIP
Column: pone.0182638.s009.xlsx-Table_S2C_-_Pair_3-Gene_name
Caption: **S3 Table**  Individual RRBS outlier sites for each twin pair.(XLSX)  Click here for additional data file

Genes (493): OTX1, KIF26B, LLGL2, CDH4, ZNF385A, ABCB8, TAF7L, ARID1B, ZBTB38, SSRP1, GPNMB, PPP1R3B, ABCD1, ARHGEF10L, FBXW8, BIN1, CERK, SDHAF1, TRPM2, TACC3, FBLN1, MOSPD1, GJB1, OTOGL, SYCE1, ANKLE1, RPL10, JPH3, MAU2, G6PD, NOTCH3, KCNAB3, WDR88, CFAP100, BCAR1, ABCC1, SGCZ, AP1M1, PXDNL, SKI, PPP1R13L, GRIN2D, VGLL1, MEGF11, ESPNL, KCTD5, ANKMY1, PPP2R2C, TMEM132E, KLHL29, ING5, BMP1, LRRC30, PARVG, MECP2, EHBP1L1, TSHZ3, ZAP70, XPNPEP2, CPXM2, GATAD2B, MCF2L, MLXIPL, RGS22, BCAS3, PLCB4, CALN1, CPXCR1, CDH13, ABCG4, KRT3, IFFO2, AHRR, POU3F4, C8orf82, TSPAN11, CLEC3B, HABP2, SLC25A18, BRSK1, TMEM266, ARHGAP8, ZBTB5, CEL, SORCS2, ARL4C, FAM228A, KCNG4, WSCD1, ZC3H18, GABBR2, ZDHHC14, RAB31, KHSRP, CTSA, JPH4, FOXK2, GPR61, TENM3, FAM20C, CFAP74, PDPK1, NCOR2, VPS4A, PCGF3, ADAMTSL5, NEURL1B, BEGAIN, ADARB2, CTNND2, SLC13A5, BEX3, NACC2, ANKFY1, GAB4, IGF2, RFWD3, SAMD11, RCL1, EEF1A2, NDUFA1, ADM2, GABRG3, TTYH1, SLC68A1, DOK7, SPNS3, ZNF764, RASA3, CNGB1, SCARF2, OPLAH, PRDM16, EPHB4, MOB2, SLC25A47, MAST3, ATP6V1C2, JAKMIP3, IRAK1, NKX6-2, ARHGEF9, SH3BGRL3, ACAN, CNKSR2, DIXDC1, AIRE, NALF2, TMEM229B, C1orf210, TRPM4, RELN, BEX4, CCL5, ADAMTS2, SRRM4, NKD1, PEPD, MRGPRF, CACNG3, MMP17, FBXO41, PRKCZ, ADAMTS17, COMP, TCERG1L, RUFY1, MYT1L, MTUS2, NDUFAF1, ARHGEF3, HNRNPM, TMEM121, NOTCH1, ZNF816-ZNF321P, GRIK3, BAHCC1, BAIAP2, APBB2, RBFOX3, TST, GXYLT2, GDF7, POMC, VAV2, MUC6, PRDM15, ZNF71, MYO18A, SMOC2, RNF113A, SCN5A, GPC3, ANKS1B, SHISA8, SSR4, SH3BP2, ATP8B3, FLT4, ZNF101, TENM4, SERPINB2, MBP, EOLA1, LAMA5, PDLIM4, ATG5, PDZD4, PLIN4, AKR1B15, SSBP3, SMPD3, MEST, CD70, RXFP3, OTUD5, PIP5KL1, NSDHL, LDB3, HDAC4, SLC38A11, OCRL, UBXN10, DIAPH2, TBC1D7, SIM2, SETD1A, JADE3, HTRA3, KIF18B, APOC2, SMARCA4, SLC25A26, LAMA3, MYZAP, ABLIM1, SSC5D, HDAC10, FRMPD4, OSR1, LRRC4B, DISP3, PSAP, DCLK2, FBLL1, LSP1, TBC1D31, GPRASP2, CD38, CHST8, IL1RAPL2, TSHR, LMX1B, IP6K3, ADGRA1, VAV3, TIAM1, KMT2C, PCMT1, MLXIP, KMT2B, PLXNA2, IGSF21, CHST13, NDUFC2-KCTD14, IDH3G, ATP6AP1, PIR, TP73, ZNF614, DGKQ, CIRBP, INTS9, GRIN2A, PLCB3, ZNF48, XKR6, C14orf180, CAMTA1, PLEKHA7, DENND11, PITPNM2, CCND3, TAFA5, KLK6, SRMS, NFIX, ATP11A, AFF2, LDLRAD4, MGMT, ZNF878, TENM2, LMF1, NIBAN2, NOL4L, CCDC160, SHISA5, P2RY6, NFATC1, PTER, TSPAN6, APBA2, BCOR, FBRSL1, LIMS2, MAP7D3, EFNB2, MGRN1, PTPRN2, SDK2, RHOG, CFAP95, ADAMTS14, TFAP2A, CHERP, SLC12A3, C17orf107, ZFPM1, VIPR2, RNF214, PLCXD2, INPP5A, HECTD4, TSSK6, CCDC177, PRSS22, APC2, GALNT2, METAP1D, PEAK3, FITM1, LDOC1, ATP10D, FLT1, DOCK6, ZNF579, ZBTB7A, ABLIM2, NRXN2, MACROD2, SLC2A14, MYO3B, SDC3, KLHDC7A, OPRD1, RALGDS, ELAVL3, GAREM2, GIPC1, SMG9, ANKRD30B, GNAS, CAPN15, KSR2, SHISAL1, RFX2, RAD51B, SSH2, FERMT3, HPCAL1, IGDCC3, C1orf159, NHLRC4, UCKL1, STAC2, RASIP1, ANGPTL2, ERN1, CEP192, MYO1D, NEURL4, MAD1L1, INPPL1, TTC38, FGFR3, LHX8, SRPK3, ADRA2A, TBC1D22A, NLRP4, MBNL3, ZMIZ1, FPR3, TUBGCP6, EBF1, SEC16A, TNRC18, HSPB6, ARK2C, GABRE, CASZ1, PDRG1, LRRN4CL, BCR, ZNF580, NKAIN4, COL13A1, SLC1A7, TRPM1, GLUD2, C2CD2L, CDHR2, ABR, MYH9, CDT1, DNAI3, CTIF, MAGT1, BACH2, ADGRG2, ZNF449, SPSB1, RGN, SLC35F6, TSC22D1, ZNF469, DIS3L2, NUDT1, UPF1, SPEG, RPTOR, NTRK3, DOK6, SRPX, ALS2CL, PTCH1, RAMP1, BCAM, RXRA, PRTN3, CUBN, MRPS25, PKDCC, ELFN2, SULT2B1, HRC, ENTPD8, GABRQ, MIEF2, GDF10, DENND2A, SLC6A18, DIP2C, PHACTR1, RGS9, PDGFB, ZBTB44, ATRX, PRKAR1B, SEMA6B, KANK3, FGF13, CD63, AGPAT2, PHF8, TTC9C, HS3ST3A1, CHIC1, ZNF341, EFNA5, GRIN1, SHANK2, COLEC11, TRPV3, FBXO21, COL4A1, PWP2, APEX2, ARX, EBI3, SLC22A1, PGGHG, CIZ1, RAB11FIP4, BMF, NPW, CADM2, AGAP1, INSR, ZFHX2, DOT1L, NOBOX, SLC45A4, PACS2, MAPK8IP3, ZNF584, CIBAR2, DBH, TTBK2, PTPRT, KCNH6, KIF1A
Column: pone.0182638.s009.xlsx-Table_S2D_-_Pair_4-Gene_name
Caption: **S3 Table**  Individual RRBS outlier sites for each twin pair.(XLSX)  Click here for additional data file

Genes (493): SLC22A3, BEX1, ASCL2, FLNA, ZNF132, PLEKHA7, F10, DLGAP2, DBNDD1, LYPD2, MAP7D3, PNPLA3, GDF6, MLPH, KRT7, CLMB, ZNF185, ONECUT3, XIAP, ITGA11, SSNA1, PCDHB3, EPHA10, GRM1, BMP4, ZMYND15, PELO, MEGF11, CDK5, PTPRT, HSPB6, STARD8, IDUA, PRRT3, RAPGEF1, SUN1, TMEM201, TTYH1, SSR4, FCER2, EXOC3L2, ULK2, NSMCE3, HAGHL, SYNE3, RIBC2, H1-0, ITGB1, UBE2J2, ZBTB47, IGSF3, ZNF101, CHPF2, KCNG3, SPATC1L, SKOR2, CCDC74A, MAPK8IP2, RNF113A, CASZ1, SDK1, ADGRA1, EFEMP2, PEG3, STX6, ACVR1B, GRM6, MDM4, PAX7, PRDM16, RASGEF1A, TAFA5, SLC6A3, RASL10A, NPHS1, TTYH3, KCNA5, RFPL2, GRIN1, CFAP74, GCSAML, CMTM8, TNFRSF13B, PIP5K1C, TG, KCNJ4, WDR45, BHLHE23, ERICH1, NUP62CL, SLC15A3, DUSP18, MMD2, USP2, ACTN1, OSBPL10, CAPZB, GNG7, TTYH2, TSNARE1, OGFR, SLC7A10, NENF, SLC16A12, HERC2, PLK1, CDH22, FRG2C, SIN3B, ATG4A, LSG1, KLK10, EPS8L2, RNF130, FLNB, MMEL1, MCC, MINAR1, PCDHGB4, KCNT1, ZNF696, WWC3, BCAS3, SLIT1, N4BP1, STAC2, PDE8B, MSL3, CRMP1, MLNR, MOV10L1, GUCY2D, GSE1, COL4A2, SLC4A8, SLC39A13, GALNT9, GLI2, HSPG2, PCDHA3, EFNA2, PARVB, SH3RF3, ATP6AP1, NFATC2, SORCS2, SRL, ABR, MICOS10-NBL1, ZDHHC14, ADAMTS17, SLITRK2, SLC16A3, SLC6A8, SLC9A3, MTHFR, TMEM200B, SLITRK4, SBNO2, ARNT2, TAF6, CACNA1I, PANX2, NDN, LRP1, CEP104, MEGF8, AJAP1, TST, ABCA1, ZIC3, LMTK1, DNASE1L2, ITSN1, ARHGEF16, ASPSCR1, VIPR2, MAN2B1, ANKRD34C, NFATC1, TMSB4X, SYCE1, PLCXD2, EPHX1, APC2, CACNA1F, RTKN, LGR6, SLC43A2, MUC6, SOX14, RP1L1, PTX4, CDK15, EVI5, SMPD3, STAP1, TAB3, CABP7, TNFAIP3, CCDC85C, GNMT, IGF2BP1, TSPAN10, ZC3HAV1, DIPK1B, INPP5D, AK5, ADCYAP1R1, BTBD16, NSDHL, PDK3, SURF1, NXT2, RASD2, SMG6, BRCC3, SEC14L1, MTF1, CRISPLD2, SACK1H, VWA1, ZDHHC1, B3GNT4, HDAC4, RNF166, KCNQ1, PRDM6, TIMP1, GBGT1, FAM228A, TBX22, EVA1A, ANK1, PTPN12, TMEM255B, PLXDC1, MID1IP1, COL5A1, AGAP2, EDA, COL9A3, TSSK6, DLG3, KLF15, KLHL26, SPINT2, CNTN2, EIF3B, MBD5, CFAP46, HS6ST2, CHST11, SUV39H1, OTOP1, CFAP47, ARHGAP36, PRKAR1B, ICAM5, ENTPD2, IDS, MBNL3, NRXN1, KHSRP, CADM4, WNT2B, TMEM92, DCX, TCHH, GRK5, UNC5A, SH3PXD2B, TFAP2B, UTP14A, CHL1, FHOD3, EFNB1, ZNF831, ZSWIM5, RAI1, DOCK11, UMOD, FLT4, STK25, NKX6-3, LMF1, RER1, AP1B1, TTC9B, FAN1, CXXC5, PGK1, HIBCH, NHS, MMP15, TNK2, SRD5A2, EGFL7, UNC13C, SNX29, LRP5, CXXC1, NKX2-2, KCNA2, MAD1L1, PACRG, MX1, XK, TBC1D22A, C15orf62, SH3PXD2A, NHLRC1, MAP3K5, SLC35F3, SHISAL1, LSP1, CCDC177, DGKZ, ZFP42, AGRN, ARFGAP1, COL18A1, MGRN1, CACNA1B, GALE, GRIK4, TMOD1, NXN, ARMH1, RBMXL3, CCDC166, PLD4, ERC2, TRABD2A, MXRA5, LASP1, HRH3, GATA5, CTNNBL1, EBF1, LSS, MTCP1, SCTR, TAFA3, TDRD9, KIF17, SPIRE2, AFF2, RBFOX3, RHBDF1, SNPH, SSBP3, CEBPE, GPR39, TTBK1, LRRC4B, PRLHR, NUDCD3, SSC5D, NUSAP1, ATP2A1, CUX2, RSPO1, SHANK2, RB1, MAP3K7CL, GARIN2, TCF3, EVI5L, DCAF4, SPIN1, PIK3CD, OCA2, ABRAXAS2, PPP2R2C, ZHX2, H1-7, MRPL4, THOP1, FAM50B, FBXL16, OSMR, DAD1, TNFRSF8, TMEM132D, UGGT2, ZNF578, MVK, CHLSN, BRSK2, ADAM19, C6orf132, IQANK1, ARHGAP6, FKRP, DISC1, DPH7, PROB1, PLEKHA6, PIEZO1, MSX2, KIF26B, ELK3, EPO, PWWP2B, CSF3, PRPH, RPS6KA2, PRKCZ, EXD3, GALNT16, CITED1, FAM20C, ZNF274, BEX4, UCN, PJA1, ELK1, MCHR1, FHL1, FOXA2, RPS6KA3, ISG20, SRGAP3, USP44, SIGIRR, JPH3, PCDHA6, DVL3, DNM2, EIF3L, NMBR, RAP1GAP, VSIR, AJM1, RXRA, NALF2, RASA3, CDKL5, CHD7, ARHGAP39, ZBTB46, GLT1D1, FAAP20, ADGRD1, FAM167A, POU2F3, PLEKHN1, CLCN5, PPM1H, ITGAX, TRIM36, ADAMTSL5, NCOR2, TRPM4, MYH10, MORN1, ESR1, TRPV6, DYNLT3, CARNS1, SUSD4, SH3BP2, SCRT2, DSP, RBFOX1, SYTL1, MARCKS, ATP9B, TSC1, MKNK2, PRICKLE3, CXorf58, PEAR1, PRPF40B, CDH4, EMILIN3, ZNF787, GPC4, PLXNA3, MACROD1, HCN2, ANO1, HOXD9, TOGARAM2, SPI1, DEAF1, CRB2, LRRK1, PTPRN2, PHF2, IL13RA1, SLC6A18
Column: pone.0182638.s009.xlsx-Table_S2E_-_Pair_5-Gene_name
Caption: **S3 Table**  Individual RRBS outlier sites for each twin pair.(XLSX)  Click here for additional data file

Genes (68): STX8, RBFOX1, EIF4B, TRMT2A, KLHL29, SELENOW, LRRC20, RAB39B, CALB2, EVA1A, ATP8B3, HSPA12B, AFF2, GRID1, MYRF, P3H3, CASZ1, EXOC2, CAB39, LARGE1, CSNK1G2, MED9, MCF2L, ERICH1, MTM1, CNKSR1, CRISPLD2, ARL14EPL, PRKN, OSBPL2, TAFA5, SLC43A1, SHANK2, KCNQ1, RIN1, PEPD, NLRC3, ZGRF1, PRDM16, PTPRN2, ABCG1, HTRA3, LDLRAD1, GABRD, GAREM2, TCF7L1, ADAMTS2, E4F1, NADSYN1, ZNF843, ZBTB7A, PLA2G4B, SLC6A5, DHCR24, ARHGAP22, KDM4B, VAV2, MN1, PANX2, GABRA5, TRAPPC9, MEGF6, SEMA5B, NEXMIF, TMEM132D, NPHP4, RBFOX3, MMP21
Column: pone.0182638.s008.xlsx-All_ALS_vs_nonALS-Gene
Caption: Fig 2B; **S2 Table**  RRBS sites detected as differentially methylated when comparing all ALS cases vs all matched unaffected twin siblings.(XLSX)  Click here for additional data file

Paper: PMC5552194
